Paper: PMC13710539
Source: Rummagene, which extracts columns of genes from supplementary tables. Genes are given as human symbols even where the study used another organism, and not in the table's order.

Column: 41420_2026_3268_MOESM1_ESM.pdf-0-Unnamed_0
Genes (5): AIFM1 HCCS HSPB8 SDHA TOMM20
